Source: Rummagene, which extracts columns of genes from supplementary tables. Genes are given as human symbols even where the study used another organism, and not in the table's order.

Genes (283): MRPL14, AHNAK, ETF1, S100A6, PGK1, RTCB, KHDRBS1, SUMO2, TOP1, MX1, SRP14, ACTB, VPS13A, CWF19L2, P4HB, MRPL34, XRN2, RPL4, MT-CO2, NOLC1, PSMD2, PCNA, CAPRIN1, NEMF, SRPK1, RAB1B, PRPF3, U2SURP, PFKP, POLDIP3, RPS7, SREK1IP1, XRCC5, SRRM2, RAB5C, LLPH, TUFM, CHERP, RAB7A, DDX23, SRSF4, PPIB, SRSF7, RPS14, RPL10A, RNH1, HSP90B1, ABCF1, APRT, XPO1, CYC1, TUBB, SMNDC1, RPS10, PSMC5, FAM32A, RTRAF, HNRNPH3, CTPS1, MED19, NUCKS1, GART, C19orf33, MAP1B, RAB6A, CPSF6, MRPL33, CAPZA1, RPL30, C19orf53, TMCO1, FRG1, HMGN4, UBE2M, S100A4, HPX, SFPQ, IFIT3, CORO1C, RPL22, HK1, AHSA1, DRG1, U2AF2, LIMA1, A2M, WDR77, RPL7A, PYGL, PKM, ERH, ACAP2, ACLY, YWHAE, RAN, SPTAN1, CCDC9B, RPS11, FASN, MRPL46, EWSR1, CFAP20, PLEC, PSPC1, RPL37A, MRPL55, LYAR, SNRPD2, DHX15, RPL7, SERPINH1, MACROH2A1, RPL18A, HPRT1, TSR1, SNRPD3, RAB35, NAMPT, MRPL40, TMA7, CSTB, ACTR2, VIM, ARL6IP4, RBM25, NAA15, PSMD3, PSMC1, NPM1, ICAM1, RPL23A, SLC25A3, SRSF6, DKC1, IQGAP1, PSMC2, RPL35A, U2AF1, CLTC, SRSF1, ENO1, EIF3F, RPL3, MRPS7, S100A10, RBM39, PSMD4, YWHAQ, BMS1, DDX46, RPS4X, PSIP1, HSPA9, JAK1, GAR1, RPL23, FIP1L1, CAND1, LSM14A, RAB18, CPSF7, PAK1IP1, PDCD6IP, TSLIG3B, FBL, RPS19, EIF5B, SNRPF, LUC7L2, ARGLU1, RSRC2, C11orf98, ATP5PO, NOP56, ZC3H15, G3BP2, RPS16, RPL31, PSMC4, BUD13, RPL34, HADHB, STK3, GAPDH, RPL27, IFIT1, CRIPT, RABL6, RPL10, CBR1, EIF2S1, BCLAF1, PUF60, TMA16, DDX41, ZNF593, SREK1, H1-0, RAB14, NSUN2, ATP5F1C, SEC61B, TFRC, SRSF3, DSTN, LDHB, RPL18, TAF15, SF3B6, RARS1, LDHA, CSRP1, MTDH, CPSF4, BUD31, SRSF11, RPS29, UPF3B, COX7A2, RPS17, CLIC1, SERF2, SCYL2, RPL11, GTF2F1, TPT1, CAVIN1, RPL28, RPL38, LUC7L, SFSWAP, RPL5, PLS3, ALYREF, RPS15A, VDAC1, HMGA1, PFKFB3, RAB8A, MRPL9, FEN1, TRA2B, LTV1, RSRC1, SNRNP70, VRK1, THRAP3, SNRPE, QPCT, RPS20, EIF2S2, RPS18, SLIRP, RPS12, RPS25, IK, RPS23, NUCLEOLIN, TUBA1B, RPS27, ZYX, CCN1, RAB1A, H4C1, WASL, HMGN1, PRPF38B, SFN, RBM27, SNRPB2, H3-7, PRPF40A, MORF4L2, DEK, RBM28, S100A11, ECT2L, GDI2, LRRC59, SF3B1, NOP2, NKAPD1, RBIS
Column: 41388_2021_2017_MOESM12_ESM.xlsx-GDI2_interactome-Unnamed_1
Caption: transfected Myc-DDK-GDI2 into WT, crISG15, crUBC8, crUSP18 and analysed the interactome (Fig. S7C; Table **S3**)  Dataset Table S3

Genes (1448): SYNCRIP, CCN2, STAT1, TRIM28, FAU, DHX8, DRG1, TXLNA, CUL4B, PSMC3, PTPN1, MRPL48, SNW1, RPL38, ATP5PO, TDRD7, PSMC6, SPAG9, CAPNS1, CAPZA2, GBX2, TMCO1, MYLK, CDC5L, RBM3, GNAS, KNG1, SLC2A1, LCN1, HMGN1, DDX18, RPLP2, TMSB4X, PA2G4, RPL11, STK3, H1-0, PGRMC2, MAP2K3, PIN1, NELFE, CACTIN, SLC27A6, PGD, ACLY, RPP30, CTPS1, ATP6V1G1, CHTOP, HNRNPDL, RPS6, OPA1, MTMR14, RSRC2, TMEM132A, ZC3H15, EHD4, ATP1A1, CAV1, ARPC5L, RPS24, ACSL4, GFAP, GART, ZCCHC17, TYMS, CMC2, RBM6, PCMT1, EZR, AP2A2, PSMA7, TUBA1B, FMO5, PPP1CC, RCC1, SSRP1, SSX2IP, PSMD3, DTD1, PDCD10, CAPN2, YWHAB, PAK1IP1, SLC7A1, SERBP1, VRK1, BAG6, ERCC6, LDHA, SPINDOC, SQOR, PECR, TSPYL2, DCTN1, POLDIP3, ILF2, TSLIG3B, MRPL46, DR1, WDR1, B2M, ANXA11, NDRG1, PPIB, DIAPH1, S100A6, TMOD3, ACTR3, DEK, EEF2, HADHA, GSTK1, CMPK1, YARS1, EHD1, ALDOA, HNRNPA0, PQBP1, EEF1G, NFKB2, PRPF4, RAB35, NOL10, ACOT13, TOMM20, SCAMP3, PRKAR2A, NUDT21, ABCE1, SAG, U2AF2, SRP9, YWHAZ, DPP9, CLIC4, TP53, TSR1, TRIM25, MRPL37, SUCLG1, NNT, S100A10, RAB13, ISCU, HINT1, TRIR, A2M, COA3, FLG2, EEF1D, ACOT9, KPNA4, PTS, COPG1, DNAJC8, EIF4B, RPS28, C1orf122, ELAVL1, SRSF10, UBE2Z, RP9, PRDX4, SNX3, VDAC3, C8orf33, CRKL, CCDC137, VIM, RGS9, H1-10, RSRC1, SFXN1, RPL22, THAP2, LRRC59, CCT3, HP1BP3, KIAA1671, ARL6IP4, SRSF9, FHL1, RNH1, DDOST, DPM1, RPL8, IFIT3, RAB3A, C19orf33, RPL27A, FLII, TXNRD1, HNRNPD, MARCKSL1, AURKA, PITRM1, AP2S1, EIF4G1, CCDC47, RAB23, PSMD14, PIP5K1A, POLR3A, MRPL14, MRPL55, TMEM263, PPM1A, CDK1, RPS27, H2BC1, NCBP3, HEXIM1, RPL9, MRPL11, RPS15A, SRP54, GBE1, CYC1, SSR4, RBBP4, C1QBP, EXOSC9, KIF14, MCM6, CYB5R3, FHL2, LUC7L, HMGB3, YWHAG, EXOSC10, EIF4H, CWF19L2, MFAP1, COX4I1, RPS14, WDR77, MRTO4, TGOLN2, STK10, CAVIN1, KIF22, SHROOM3, MPHOSPH10, SEC61G, NFATC2IP, OAS3, COPB1, VDAC1, HPX, CCDC124, LGALS9, RPL13, COX6C, CLTC, KRT8, IFT81, CTTN, RAB8A, FEN1, EIF3K, RPA2, RPS11, ACAT1, LDHB, CBX5, RALA, DNAJA2, AP3B1, TPX2, RPS13, USP15, COPZ1, MRGBP, RPL19, TMEM109, ATP1B3, ATP2A2, NUFIP2, SLU7, RAB5C, XRCC5, H2AC21, PURB, MYBBP1A, FKBP2, DARS1, CFAP100, RBBP6, ITGA3, USO1, PHC2, FXR2, UQCR10, AGK, HM13, SRPK1, CWC25, TXN, SNRPF, HBA1, TRAP1, LMNB2, GAR1, SCAF11, RPS2, PRPF38A, GDI1, LYAR, ZNF90, TUBA4A, ZMAT2, MOB2, PYGB, MSN, LASP1, AKR1B1, PFKFB3, MAP3K7, DENR, DDAH1, SAP30BP, PSMC1, RPS4X, G6PD, GNG12, BLVRB, RCC2, CAPG, IMMT, TP53INP2, SNRPA, SNRPE, PSMB1, PSMD11, KRT4, BUB3, DHX16, RAB4A, PHB1, HNRNPK, MMP21, PRKAR1A, CCT4, CCT2, HADHB, BLOC1S2, NAP1L1, VARS1, RABL6, RPS10, XPO1, MAGED2, RAB6A, PDE12, RPL28, RGS10, RBM28, LGALS3, GCLM, ATP5F1C, PGM3, PCBP1, ADRM1, ITGB1, LMAN1, OAT, PSMD8, USP39, NUDC, UBE2M, SF3B4, ELOC, EXD1, ALB, SAMHD1, CCDC43, C5orf24, APEX1, MCTS1, DNAJA4, PRDX1, PPP2R5D, VDAC2, DCD, SLC3A2, CHPF, CD47, EEF1B2, SF3B2, TES, PEF1, PAFAH1B1, SFSWAP, CHMP4B, PFKFB2, RPS23, PGR, DKC1, PDCD6IP, RPS25, IMPDH2, MCM4, MPG, MANF, NAA15, COX7A2, ARL1, PRPF3, SF3A1, RAB14, EIF3A, CAPZA1, PSME1, SYPL1, ARCN1, HFE, POLR1E, ATP5PF, GNL3, CLTA, CDC73, PSMC5, RPL7A, ARF5, ERP29, AIP, SUB1, SKP1, SP100, SND1, TAGLN2, CNP, UGDH, MRPL33, RAB31, CDC37, LEPR, NTPCR, EIF3J, HMGN4, CAPRIN1, RPL12, NXF1, SCYL2, BCLAF1, RPS19, LARP4B, PPIL4, SNRPC, TUBB, IGF2R, MRPL12, CMC1, GTF2I, ECT2L, HSPD1, RPL27, TXNDC9, CPSF4, CDC42, ICE1, KRT5, EIF5, LGALS1, SRP72, TMA7, ASNS, ZNF706, TPD52L2, KMT2A, HRNR, RPS8, MT-CO2, AP2B1, PSIP1, TSLIG3A, FMR1, NEFL, MRPS12, SLC25A6, EGFR, PRRC1, SDHB, MORF4L2, NDUFS5, SVIL, TPT1, UBE2L3, PSMD7, SAFB, EIF6, AKAP11, ARPC2, U2SURP, FUBP1, PGK1, STEEP1, PGRMC1, LUC7L2, RPL4, SSR1, TUBB3, PSMA6, EIF3D, HMGB2, ICAM1, RPS5, EIF3H, MRPS33, TMED2, SRSF4, G3BP2, OLA1, MCM3, HLA-G, PRPF40A, AHNAK, RPL34, PSMC4, PALM2AKAP2, AIMP1, RPL7, STK38L, CKAP5, PIN4, RANGAP1, NCBP2, TOR1AIP1, LENG1, PARP1, KIF5A, CDV3, ARF6, MOGS, PAK2, RALB, PRPF31, C12orf43, ACSL3, ANXA1, PHB2, PCLAF, ATG2B, FOCAD, SRRM1, TUBB6, SUMO1, RPL10A, SHMT2, PSMD4, FAM76B, QPCT, MRPS7, BUD13, XIRP2, ATP12A, HNRNPH1, C3, TFG, SREK1, FERMT2, IFI16, AP3D1, DDX47, PLEC, TMX1, HSP90AA1, PGAM5, PSMD12, CASP14, RHEB, DDX46, NT5E, CCDC146, MGST1, DUT, RBM39, EWSR1, GMPS, KRT18, HP, CENPQ, CD44, KPNB1, DPF2, SMNDC1, PNO1, OSBPL8, PODXL, ASS1, SERPINE1, CALML5, FASN, KGD4, FDPS, KRT19, PDIA6, TWF1, RAB9A, LETM1, SLC7A5, AK1, AGTPBP1, GNAI2, INPP5D, TNPO1, LYPLA2, DPP3, PAICS, MRPL58, TUBA1C, UTS2, RCN1, SRP14, RAB32, RSU1, ANKRD12, CAP1, ZC2HC1A, RPL21, MORF4L1, RPL6, NIP7, ZNF593, KLC2, SLC1A5, VPS35, TRIM75, NIBAN2, OTC, SLAIN2, FEZ2, CHMP5, RPL32, CYCS, ATF7IP2, KRT17, HMG20B, DYNC1I2, RTN4, TRMT112, TFRC, SCP2, IFIT1, TCOF1, H4C1, BYSL, STMN2, TGM2, PSMA3, TAF2, ZYX, C19orf53, LUC7L3, CKS1B, RPA3, NOP14, NPM1, PSRC1, RPL31, CROCC, CAD, CCAR2, EIF3G, RBM27, C5, RAB1A, TTN, UBAP2, LARS1, KIF5B, DSTN, ATP13A1, UGP2, TAP1, CS, PSMD13, RCN2, GSTO1, SFN, PSMB6, ARPC5, SPCS2, SPTAN1, PRMT5, RTRAF, REXO4, AGPS, TFAM, SF3B3, U2AF1, SF3A2, TOMM70, TMED10, TRIM4, NT5C2, TRMT10C, OTUD7B, RRP36, SUN2, TMED1, GPD2, CSRP2, CFAP20, SEC61B, UQCRC2, CLNS1A, RAB10, PPA1, ATXN7L3, WASL, PHGDH, EIF2S2, PRP4K, YWHAH, ACTN1, MBP, ISG15, THRAP3, VAMP3, ACTG1, SF3B6, EHD2, TMPO, HUWE1, OSGEPL1, SLC25A3, MYOF, TEX28, C18orf54, ALDH1A3, RAB39A, HSPH1, F3, DDX41, DDX56, DAP, KPRP, ARPC3, UBAP2L, MX1, RPL15, CIRSR, CNN3, PSMA2, NSUN2, TACO1, ROCK1, MAT2B, TRIM23, PCDH9, SNU13, RPL36, PRDX2, APOC3, LLPH, SRSF1, PAWR, FH, ARHGAP18, RPS7, RRP7A, HMGN2, SRP68, RPSA, EBP, MCMBP, ACOT7, SH3GLB1, SNRPB2, SMS, PAK4, DAZAP1, RPS20, DDX1, SBSN, YWHAE, CCT8, ENY2, CWC15, PSAT1, GSN, PES1, FGG, PSMA4, EIF3B, PPIL1, CCAR1, ETFA, TIMM44, SERPINB6, STIP1, CCN1, TARDBP, DNAJC9, PYGL, LRRFIP1, S100A13, LIMA1, PPIL3, SFPQ, GFPT1, HNRNPC, FBL, ECPAS, MIF, SERPINH1, BTF3, HDGF, KHDRBS1, MRPS6, UBE2S, ABLIM1, MCM2, CFL1, ACP1, PCNP, BUD31, ANLN, RPS16, RNPEP, SPTBN1, LRRC47, SART1, SNRNP27, GPATCH4, MRM3, MCM5, RPL24, LSM8, FRG1, RPL14, CBX3, HNRNPAB, ARHGDIA, SNRPD2, PGM2, PFN1, SF3B1, LMNA, DTYMK, SPATS2L, CPOX, ATP5F1A, RPS12, USP14, GTF2F2, MAP4, RAB5B, CMAS, RPL37A, PPIA, CCDC9B, BMS1, GNB1, HSPB1, PDIA3, CD2AP, HSPA9, SNRPD1, MT-ATP6, RAB4B, TUFM, DCTN2, HPRT1, POLR1D, MESD, PAH, AHSA1, ESYT1, HNRNPA3, SLX9, DDX10, TRA2A, TUBAL3, RPA1, ATP5MG, G3BP1, RBM42, SRSF7, S100A16, ALDH18A1, SPOUT1, MAP2K2, WBP11, PSMD6, MRE11, SURF2, RPS15, EIF5B, CSTA, PSMD2, ALG2, COPA, PFKL, RPL3, FKBP1A, NUCLEOLIN, PRPSAP1, RAB6B, DSG1, CAAP1, THOC2, COPB2, LTV1, UBL4A, HNRNPL, EMC2, MED19, NOP10, RNGTT, SCCPDH, RAB21, PRKCSH, TIMM13, KRT6A, MRPL54, PSMA5, SUMO2, RRP12, NANS, EXOC3, CPSF7, PDLIM7, NAA25, RBIS, HSP90B1, NHERF2, COX5A, EIF2B4, MBOAT7, BST2, MAPRE1, NAMPT, SCN11A, PLP2, GTF2F1, BTLA, UHRF1, NOP16, EEF1A2, KRT1, SLC39A7, CAPN1, ACTN4, ACIN1, ALKBH5, USP16, RPLP1, SNIP1, PRDX6, RHBDF2, OGA, LARP1, SLC25A11, PTBP1, TMEM33, NSDHL, KRT9, SNRNP70, SNRPD3, CLIC1, PHF5A, DSP, JAK1, GDI2, VAPA, MRPL52, HNRNPU, ATP5ME, MAT2A, PPP1R12A, CFL2, FAM32A, NOSIP, ANO2, FLNB, GSTP1, RAB18, STK38, NOP56, RPS3A, CMBL, ALYREF, VCL, PRNP, TKT, WDR33, RARS1, SERF2, RAB1B, FAM76A, KLC1, NIFK, GNG5, RPN2, LRPPRC, PRDX3, MRPL32, MEAF6, LAMB3, SRSF3, IPO7, C1orf35, PARK7, MARK1, RPS21, RPL35A, CPSF1, ACTB, XRCC6, ACTR1A, ADCK5, GPATCH1, SDHA, ARGLU1, PHLDA1, PLAU, ITIH4, S100A8, CPNE1, SUPT16H, CORO1C, ATP6V1A, STAT3, EFHD2, RRP9, CSE1L, TOP1, H3-7, NOP2, BASP1, TJP2, SPIN3, KHSRP, SAP18, CSN2, CMKLR2, HLA-C, RAN, PABPC1, RAB22A, BCAP31, UBA2, ADH5, RPS17, FRA10AC1, TMA16, RBM15, NOLC1, MAVS, HLA-A, IFIT2, OSBPL11, BAX, ERH, LMNB1, DSC1, NOP58, CTNNA1, SCAMP4, CALU, PDHA1, NAP1L4, RPS19BP1, MYO1C, RPL23, PSMA1, P4HB, PRPF38B, LSM4, AVEN, PSMB2, MAFF, ACTR2, RAPH1, TAB2, RPS3, DDX6, MECP2, RPS29, CHERP, HAT1, STMN1, SF1, PPP2R1A, DBN1, CCT6A, SACM1L, EIF3F, TMEM123, BUD23, AP2A1, SLIRP, PUM3, UTP3, DLGAP5, FARSB, FAM3C, KRT16, DYNC1H1, POLR2E, LAMP1, CSTB, DNAJA1, SARNP, MND1, ETF1, SRSF11, EDF1, S100A9, EXOSC8, MRPL1, PHLDA2, SRRT, CHMP1B, ATP5F1B, RPN1, HSPA5, HSF1, SBDS, GTF2E2, CPSF6, AKAP17A, SMC4, NKAPD1, ATL3, CCDC86, SRRM2, SEC22B, NME1, COXFA4L3, RPL35, HK1, MRPL9, AHCY, MCPH1, SRSF6, PSMD1, EIF3L, PDAP1, XPOT, TAB1, MACROH2A1, HNRNPA2B1, KRR1, KRI1, MYH9, UQCRB, BOLA2, DDX17, EXOSC3, BSG, RUVBL1, KRT6B, MRPL16, MARCKS, ATP5PD, RAB6C, LONP1, MRPS11, CNBP, RPL29, POLR1F, FAF2, SUGT1, HMGA2, POLE3, FUS, TOMM34, HNRNPF, TTC3, KRT2, ADSS2, SRP19, EIF3M, EPHA2, SLC25A5, H1-2, KPNA3, HNRNPR, TMED9, GPI, PFKP, LMO7, IPO5, API5, FOXP4, CAPZB, PRRC2A, CDC20, SDAD1, ACAD9, CHMP2B, FLNC, SNRPA1, PSMC2, KIF15, HSD17B11, XRN2, GAPDH, NEMF, SSR3, ATP5PB, SRSF5, SDC4, MYL6, HNRNPH3, ZC3H6, ATP1B1, NDUFA8, FLNA, HSD17B12, TAF15, RPL26L1, DDX23, IDH3B, SPIN1, FSAF1, RBMX2, MOB3C, RAB5A, WARS1, RPS18, LYZ, ENO1, DHX9, NSF, PABPN1, TCEA1, SURF4, EIF4A3, CHCHD1, ACO1, TRIM21, PHF6, DHX15, RACK1, CAP2, PDHB, UFL1, S100A4, SLC16A3, RBM5, KRT6C, RIGI, EIF3I, ILF3, QPCTL, VAT1, KRT14, CNN2, MAP1B, CEP290, STX7, SRCIN1, UBL5, ZC3H4, HNRNPM, FAM111B, NONO, RPL18, RBM14, NSRP1, LAMP2, CBR1, APOD, KPNA2, DDB1, TRA2B, PSMD5, SDCCAG8, PUF60, RBM17, NUDCD1, KATNAL2, SRSF2, POP1, CSRP1, ARPC1B, EPRS1, ITPA, RBM10, TPI1, HSPA8, TXNDC5, BAG2, SOAT1, KRT10, LSM14A, CCDC50, IQGAP1, MRRF, MRPL34, SQSTM1, TXLNG, PDCD5, NUSAP1, COPRS, PLAUR, MRPL40, FIP1L1, DCTN3, NUCKS1, GRWD1, RBM25, CCT5, RPL30, RBBP7, FXR1, NDUFA7, EIF2B5, TARS1, TECR, CCT7, RBM23, MYCBP, OTUB1, TRIP12, S100A11, C1orf174, ATIC, DDX27, PTGES3, TMSB10, RPS9, SLC25A4, PCNA, RTCB, RRP1, TCEA3, NOL7, YWHAQ, EIF1, DAD1, ARF4, ADSL, NASP, NEBL, CP, VCP, MTHFD1, UQCRC1, PSPC1, PKM, SLC25A24, FBLL1, CAND1, WDR83, CIRBP, EIF3E, ELOVL1, FHL3, RAVER1, CACYBP, IPO9, IK, CRIPT, LSM14B, RPL10, PSME3, FAM50A, APRT, DRAP1, SREK1IP1, PPM1B, HMGN3, CKAP4, UPF3B, RPL23A, TLN1, RAB7A, RPL26, SERPINB1, PPME1, ERAP1, ZC3H13, EXOSC6, VAMP8, CDK5RAP2, PTGS2, TOMM40, ACAP2, C11orf98, RIOK1, PPIG, NAPA, HLA-B, ELOF1, MTRFR, ZC3H8, AFAP1, ABCF2, MTDH, DNAJC7, TAF4, THBS1, LACTB, SRI, CCNL1, PRMT1, SULT1C3, MAP2K1, DCTN4, MATR3, ZCCHC9, SH3KBP1, HMGA1, RAB24, DDX5, EIF2S1, PLIN3, RAB34, CDH1, RPL36AL, HSP90AB1, CCDC9, KRT7, ILK, FKBP3, RPL5, TBL2, HSD17B10, PIP, RPS27L, CANX, NACA, ABCF1, VPS13A, RAB8B, OXSR1, HNRNPH2, CHMP3, GANAB, MCM7, PDLIM5, RAB12, PRKDC, TCP1, SNRNP200, P3H1, DDX42, LRPAP1, PLS3, RPL18A, HABP4, PSME2
Column: 41388_2021_2017_MOESM12_ESM.xlsx-Sheet1-Gene_names
Caption: transfected Myc-DDK-GDI2 into WT, crISG15, crUBC8, crUSP18 and analysed the interactome (Fig. S7C; Table **S3**)  Dataset Table S3

Genes (94): SEC61B, SOD2, VAC14, KHDC4, SPATS2L, SLC25A29, LONP1, NFXL1, SNX9, WDR46, EXOSC5, KRT80, NIPSNAP1, VPS35L, PTPRM, FTH1, MT-CO1, UAP1, DNAJB12, NDRG1, MPST, MAP7D3, CNIH4, DDIT4, BCAS3, CEBPB, RPL35, RPS29, ASAH1, DTD1, CFTR, POFUT2, FADS2, CKS2, GSTM2, PGK1, PSPH, SEH1L, MROH1, CLIC2, ACSF2, HNRNPH2, MID1IP1, AUH, RPL37A, HMGB2, IDH1, LCN2, H6PD, SORBS2, RANBP9, DUT, NT5C2, SORCS2, CSPG4, SESN2, RTKN, RPL8, OPLAH, LSS, SURF1, NNMT, RBM47, KCNH3, LGALS3BP, MFGE8, PRPF3, MMP14, MYH10, ABLIM3, PRRC2A, TMEM192, ACOT2, ICAM1, SLC37A2, TASOR2, GALE, PLK1, H1-0, CSF1, ARL8B, SUMF1, EDIL3, ACACA, YARS1, CALB2, HGSNAT, RBMS2, ASS1, STEAP2, CARS2, AKR1C2, GDF15, DDAH2
Column: 41388_2021_2017_MOESM10_ESM.xlsx-regulated_proteins-Unnamed_1
Caption: 96 proteins were differentially expressed in the clones, when compared to WT cells (Table **S1**)  Dataset Table S1

Genes (154): CFAP20, GAPDH, FLNC, FASN, HSP90AA1, PRDX2, RHOA, PPIA, UBE2E1, WBP2, ANXA5, ATIC, G6PD, LDHB, EPRS1, TPI1, PGAM1, GDI2, PYGB, ATP1A1, ALB, ACTN1, NACA, EEF1D, EEF1G, EHD1, MYOF, HSP90AB1, EEF1B2, PHB2, IQGAP1, UBAP2L, PAICS, COPA, HSPB1, NMT2, MIF, DARS1, HSPA1B, AHCY, CORO1C, ACTN4, NAMPT, ARPC4, SLC25A11, TKT, PFKP, CCT4, VCP, CAPN2, CLASRP, PRDX1, CNN3, ENO1, PYGL, ACLY, WDR1, LASP1, PRDX6, STMN1, RAB11A, CCT8, OSBPL8, EZR, RARS1, CCT3, RRBP1, PKM, HSD17B4, TCP1, S100A13, ACAT2, PRKAR1A, TUBA1B, HLA-A, SEC22B, DNAJB1, ALDOA, CRBN, DYNC1H1, PABPC1, IMPDH2, MDH1, LARS1, NPEPPS, UBE2L6, CD44, TXNRD1, CLTC, HSPD1, MAPK1, ARHGDIA, SLC25A3, PPA1, FLNB, KATNAL2, ANXA6, ATP5F1B, NIBAN2, DPYSL2, MARCKS, HLA-C, EEF2, PLP2, ATP5F1A, ARF4, CCT7, TUFM, PGM1, SRP14, PGK1, TUBB4B, MSN, WARS1, LBR, CANX, TARS1, PCBP1, EIF4G1, COPB1, CIRSR, SND1, CAD, GPI, UBE2N, PCMT1, PCBP2, MTHFD1, EIF4H, CCT5, IARS1, GFPT1, HSPH1, CAPNS1, UBA1, RAB6B, GPATCH8, PRKDC, TGM2, CAP1, ARPC3, CSE1L, NAP1L1, CAPN1, UGP2, PDCD6IP, ACTR1A, ACO1, CCT2, CLIC1, SFN, CCT6A, KTN1, LDHA
Column: 41388_2021_2017_MOESM11_ESM.xlsx-Putative_ISGylome-Unnamed_1
Caption: Dataset Table S2

Paper: PMC8566238
